Gene lists read by software from the paper's tables and supplementary files (Rummagene). Names were converted to human gene symbols, whatever the organism studied; row order is not kept.

Genes (10): ASXL1, CBL, DNMT3A, IDH2, JAK2, PPM1D, SF3B1, SRSF2, TET2, TP53
Column: MGG3-7-e683-s002.xlsx-Somatic_mutations-Gene
Caption: previously described as somatic mutations affecting 10 out of the 12 analyzed genes (Table **S2**)  Click here for additional data file

Paper: PMC6565578
